Paper: PMC11215280
Source: Rummagene, which extracts columns of genes from supplementary tables. Genes are given as human symbols even where the study used another organism, and not in the table's order.

Column: cmar-16-711.nxml-Table_1-Gene
Genes (10): IGF2BP2, HOXC4, TMT1B, SRY, CHI3L1, EMILIN3, ABCC3, MEOX2, IGF2BP3, OTP
